Source: Rummagene, which extracts columns of genes from supplementary tables. Genes are given as human symbols even where the study used another organism, and not in the table's order.

Genes (6): WT1 TRPC6 CD2AP NPHS1 NPHS2 ACTN4
Column: v1.xml-Table_3-Gene

Paper: PMC3118840
